Paper: PMC6823048
Gene lists read by software from the paper's tables and supplementary files (Rummagene). Names were converted to human gene symbols, whatever the organism studied; row order is not kept.

Column: EMS83795-supplement-6.xlsx-Tabelle1-Unnamed_6
Caption: MS (22 SNPs), 1 for MD (14 SNPs), and 6 for AD (15 SNPs). **Suppl. Table 6**
Genes (44): SUPT7L, IP6K1, KCNK10, SH2B3, LIMK2, SPG7, RFTN2, SATB2, CYP27B1, SGSM2, INPP5J, IL7R, FADS2, MINDY2, DPP4, MFHAS1, PCNX1, LOXHD1, LAYN, TMEM131, ANKRD11, TXK, HECA, ZCWPW1, JRK, PPP2R3A, CACNA1D, DHH, SZT2, PTPN1, CREB1, SLC39A8, MAST2, MRGPRF, STAU1, KYAT1, PPP2R2A, GCKR, MYO16, LPL, RNF185, BOLL, MSRA, ADGRL3
